Source: Rummagene, which extracts columns of genes from supplementary tables. Genes are given as human symbols even where the study used another organism, and not in the table's order.

Genes (371): TIMP3 TTC21B DRD4 FOXD3 MLH1 TYMP FOLH1 CDH1 RFX1 MAT2B TBX6 DAAM1 MLYCD ATIC NGF XPA MTR WNT11 OTX2 DHFR CUBN HES7 MAPK1 GAMT LACTB UGT1A1 MARCKSL1 C2CD3 GCM1 XRCC1 CXCL8 RELA MMAA JUN NCOA3 PCYT1A QDPR FOLR2 ALB ACTB SEC24B CDX2 ITGB1 CD320 TP53 NFKB1 IFT88 POLG TGFB1 UBE2D2 AKR1A1 PLEKHB1 SHROOM3 XRCC3 TMEM67 OTUD5 PAX2 CITED2 TFAP2A PAPPA FGF2 MAT2A RAD51 CHEK2 CRABP1 CDKN2A MTHFD2L DPYD MGMT H3-7 PTS TPMT RFC1 ISL1 NOS2 HLA-DQA1 FASLG CSN1S1 FUZ NAGS CYP26C1 OGG1 CYP26A1 FDXR ADSL ABCA1 VANGL2 PLK1 GADD45A DLC1 CETP LIAS BRCA1 APOE PRMT2 HNRNPH2 EN2 TP73 IL10 PARD3 KMT5B NR2E3 WNT5A DHPS FOLR1 CHRD PRICKLE2 XK EPO COQ3 SOX9 WNT4 PNPLA8 BCHE GLI3 ELK1 CYP2D6 RASSF1 NAT1 AMN MYEOV PCMT1 EPHX1 WNT1 SARDH MSX1 VDR TGFBR1 NFKB2 TULP3 SLC25A32 AMBRA1 PAX6 ALDH9A1 DNMT3B H2AC18 SLC46A1 SLC19A1 NAT2 FZD6 AASDHPPT ADPRH TAGLN2 AMD1 NPY NF1 ADH5 SOX2 CRABP2 PTK7 GNMT CD36 VEGFA MESP2 DNMT3L SELENOH BCO1 SHMT1 APOA5 AKAP9 TRPM6 ERCC4 ZNF699 CAMKK1 TYMS RELN CTNNB1 CELSR2 SUFU GSTT1 GFAP IL1B SOX3 FTCD ADH1B MAPK9 BAG6 CCK CST3 DNMT1 SOD2 WNT3A HTT PRKCA CYP2C19 CELSR3 MTHFR ICMT UMPS CGB7 BHMT2 PON1 GATA1 DVL3 PAX1 GLDC MAT1A ZIC1 SLC6A19 PEMT GLI1 KTI12 CYP2A6 ERCC2 NRF1 DNMT3A CYP1A1 FTH1 BDNF CYP26B1 PAX7 ACHE MSX2 TCN1 LMBRD1 BCKDK MAPK3 SIX3 ST20-MTHFS SHMT2 NQO2 FRA10AC1 ALX3 NNMT VANGL1 ZBTB25 MARCKS GDF6 ALX4 BHMT WNT7A CYP2E1 PHGDH CTPS2 CRP AOX1 ITPK1 SCRIB CARTPT GLI2 ITPR1 GGT1 ABO ERBB2 AMT FKBP8 PCSK9 ETFA IRF6 NQO1 RUNX3 PRICKLE1 PRSS8 CDH13 IZUMO1R NOS3 CYP2C9 INS GART XRCC2 GRHL3 RAD54L TBXT ZIC3 FUT2 UCP2 CTH ERCC1 GRHL2 DROSHA SERPINA3 FZD3 GAPDH MTRR ERCC5 INVS SPTBN1 FZD9 PTGDS DACT2 XPC GPR161 MTHFS CELSR1 ZIC5 ABCB1 RNMT ALDH2 FPGS GSTP1 ABCC4 DVL1 GHRL ARL13B ALX1 MDM2 KRAS LRP2 MMUT ERCC3 RAD9B FAS CHKA PRMT1 IGF2 FGF8 CECR2 SLC19A2 LRP6 TCN2 TBX1 LIG4 NES ATM PDGFRA UROC1 CASP3 AFP PORCN GSTM1 HLA-DQB1 CHDH NOTCH1 ALDH1L1 DACT1 CCL2 NAP1L2 RAB23 VIM SHH ADAM17 ARG2 GCSH IL1RN ME1 SOX10 NOS1 CBS BRCA2 FOLR3 GRHL1 PCBP1 DHFR2 HOXB1 SIRT4 RRM2 PTCH1 PAX3 CERS6 ZIC2 GGH COMT LRP5 AHCY ANKRD6 DDC DVL2 MTHFD1 MTHFD2 PRKN BMP4 TRDMT1 MNX1 MTHFD1L TP53BP1 NOG CD55 ALDH1A2 EPRS1 MSH3 ALDH1L2
Column: v1.xml-Supplementary_Table_S1-Gene_Symbol

Genes (10): IL10 IL1RN CCL2 PRSS8 CD36 MARCKS FOLR2 TIMP3 MARCKSL1 DACT1
Column: v1.xml-Supplementary_Table_S2-Gene_Symbol

Genes (6): IL10 FOLR2 CD36 MARCKSL1 TIMP3 DACT1
Column: v1.xml-Supplementary_Table_S3-Gene; v1.xml-Supplementary_Table_S4-Gene

Genes (5): TIMP3 FOLR2 CD36 GAPDH MARCKSL1
Column: v1.xml-Table_1-Gene_name

Paper: PMC13659547
